Paper: PMC12378223
Gene lists read by software from the paper's tables and supplementary files (Rummagene). Names were converted to human gene symbols, whatever the organism studied; row order is not kept.

Column: 41598_2025_16534_MOESM2_ESM.xlsx-Supplementary_Table_1-Supplementary_Table_1_The_list_of_DEGs_in_the_glaucoma_GSE27276
Genes (535): A2M, A4GALT, ABCA12, ACOX2, ADAMTS4, ADAP2, ADH1B, ADIRF, ADM, ADORA3, AGPAT2, AIF1, ALDH3A1, ALDH7A1, ALDOC, ALKBH7, ALOX5AP, ANGPTL4, ANKH, ANKRD36B, ANXA8, AP1M2, APBB3, APLNR, AQP3, AQP5, ARAP3, ARF4, ARHGEF16, ARHGEF28, ARHGEF6, ARL4A, ARL4D, ARNT, ASS1, ATP5F1E, ATP5PF, AUTS2, AVPI1, B2M, BAG1, BCAS1, BCL6, BCL6B, BCO1, BEX3, BGN, BHLHE40, BSPRY, BTG1, BZW2, C14orf132, C19orf33, C1QA, C1QB, C3, C5, C6orf47, CA12, CACNG3, CALM1, CALML3, CAPN1, CAPNS2, CCDC120, CCDC3, CCL3, CCN2, CD55, CD74, CD99, CDC26, CDH19, CDH2, CDKN1A, CDKN2B, CEACAM5, CEACAM6, CEACAM7, CEBPB, CEBPD, CELF5, CEMIP, CEND1, CFD, CGN, CHI3L1, CHI3L2, CHRM3, CHST15, CHST6, CIRBP, CITED4, CLDN1, CLDN11, CLDN7, CLEC11A, CLEC2B, CLIC6, CMIP, CNKSR1, COCH, COL17A1, COL1A2, COL3A1, COL4A4, COL5A1, COL5A2, COL8A1, COL8A2, COLEC12, COLGALT2, COPS8, COPZ2, COTL1, COX6A2, COX6C, CPQ, CRABP2, CRLF1, CROT, CRYBG2, CSF1R, CSF3, CSRNP1, CSRP2, CST3, CST6, CTNNBL1, CXCL1, CXCL17, CYBRD1, CYP4B1, CYTH4, DAD1, DCT, DDAH1, DDIT4, DDX17, DEFB1, DEPP1, DES, DNAJB2, DOK1, DPT, DPYSL3, DTNB, DTX2, DUSP1, DUSP3, DUSP4, DUSP5, DYNC1I1, DYNLL1, ECRG4, EFEMP2, EFNA1, EIF4G3, ELF3, ENO1, EPCIP, EPDR1, EPS8L2, ESYT1, EVPL, EXT1, EYA2, EZR, F3, F5, FABP4, FABP5, FADS2, FAM156A, FAM168A, FAM3B, FAM3D, FBLN2, FBLN5, FCER1G, FCGBP, FCGRT, FCN3, FERMT1, FGD6, FGF9, FGFBP1, FLI1, FLNC, FLOT2, FMOD, FOXN3, FOXQ1, FRZB, FZD1, GABBR1, GADD45B, GALNT11, GARRE1, GCNT3, GDF15, GFM1, GJB2, GJB5, GLDN, GLS, GMDS, GNA15, GP1BB, GPHA2, GPX2, GPX3, GRP, GSN, GUCY1A1, H1-2, H2AC20, H2BC12, H2BC21, HBA1, HBA2, HBB, HBD, HBG1, HBG2, HCAR1, HCAR3, HCST, HEPH, HEY1, HILPDA, HLA-C, HLA-DMB, HLA-DPA1, HLA-DPB1, HLA-DQA1, HLA-DQB1, HLA-DRB4, HNRNPM, HOOK1, HP, HSPA8, HTRA1, HTRA3, ID3, IFFO1, IFI44L, IFIT1, IFIT2, IGFBP2, IGFBP6, IGFBP7, IGSF6, IL13RA2, IL1R2, IL1RN, IMPA2, ISG15, ITGB5, ITGBL1, ITM2B, ITM2C, JAM3, KCNAB1, KCNJ13, KDM5B, KIAA1755, KLF4, KLF9, KLHL8, KLK11, KRT13, KRT14, KRT15, KRT17, KRT18, KRT19, KRT4, KRT5, LAMA5, LAMB3, LCN2, LDHA, LDHB, LDLRAD4, LEFTY2, LGALS1, LGALS7, LGI4, LIMK2, LMO4, LRG1, LRRFIP1, LSR, LTB, LTBP2, LUM, MAGED1, MAGED2, MALL, MAMDC2, MAOA, MAOB, MARCO, MARK2, MAT2A, MATN2, MCHR1, MECOM, MEGF10, MEGF6, MEIS1, MFN2, MGARP, MGP, MIDN, MLANA, MMP1, MMP3, MNDA, MOCOS, MRC2, MRPL12, MRPL28, MSLN, MSX1, MT-ATP6, MT-ND2, MT-ND6, MT1A, MT1X, MT2A, MTFP1, MTNR1A, MUC20, MUC21, MX1, MYH10, MYH11, MYH14, MYLK, NAPRT, NAV1, NDN, NDRG1, NDUFA1, NDUFB2, NDUFB8, NEB, NELL2, NFKBIA, NISCH, NNMT, NOP16, NOP53, NR4A2, NUAK1, OGN, OLFML1, OLFML3, OSR2, PALD1, PAMR1, PAQR8, PAX6, PBXIP1, PCOLCE, PDCD4, PDGFD, PDGFRB, PDLIM1, PENK, PHC2, PHPT1, PIGR, PIK3CG, PINK1, PKP3, PLAAT3, PLCE1, PLPP2, PLPP3, PLS3, PLVAP, PMEL, PODN, POF1B, POLR2L, PON2, POU2F1, PPDPF, PPIB, PPM1F, PPP2CA, PPT1, PRELP, PRKCB, PROM2, PRRG2, PRRX2, PRSS8, PSMC1, PTGDS, PTGES, PTN, PTP4A3, RAB25, RAB38, RAC1, RAPGEFL1, RARA, RASAL1, RASD1, RASSF7, RBBP8NL, RBPMS, RBPMS2, RELN, RGMA, RHOU, RNASE1, RNASE4, RNF122, RPL15, RPL23A, RPL38, RPS12, RPS23, RPS27L, RPS5, RRAGD, S100A11, S100A12, S100A14, S100A2, S100A8, S100A9, S100P, SAA1, SAA2, SAC3D1, SAT1, SCD, SCGB2A1, SCNN1A, SDC1, SDC3, SDC4, SEC61G, SELENOM, SERPINA3, SERPINB1, SERPINB5, SERPING1, SFN, SH3BGRL2, SH3BP1, SINHCAF, SLC16A9, SLC1A5, SLC24A3, SLC2A3, SLC4A11, SLC4A3, SLC6A14, SLN, SLPI, SMOC1, SNRPE, SOD2, SORD, SPARC, SPRY2, SSR4, STAP2, STMN2, SULF2, SULT2B1, SYNE1, TACC2, TAGLN, TF, TFF1, TGFB3, TGM1, THBD, THOC3, TM2D2, TMC4, TMPRSS11D, TMPRSS4, TNFRSF1A, TNFRSF21, TNFRSF25, TNNC1, TNNT3, TNS3, TNXB, TOX2, TPM2, TPSAB1, TREM2, TRIB1, TRIB3, TRIM63, TRO, TSPAN6, TTC3, TUBA1A, TUBA4A, TWIST2, TYROBP, TYRP1, UBB, UBE2V1, UGCG, UPK1B, UROD, VAMP5, VAV3, VCAM1, VENTX, VIM, VPS41, VWA1, VWF, WAC, XIAP, YBX3, ZDHHC14, ZFP36, ZNF207, ZNF296, ZNF549, ZRANB1

Column: 41598_2025_16534_MOESM2_ESM.xlsx-Supplementary_Table_2-Supplementary_Table_2_The_list_of_oxidative_stress_genes
Genes (1151): AARS2, ABCA1, ABCB1, ABCC1, ABCD1, ABL1, ABL2, ACAA1, ACACA, ACACB, ACAD11, ACAD9, ACADL, ACADM, ACADS, ACADSB, ACADVL, ACE, ACE2, ACHE, ACO1, ACOX1, ACOX2, ACP1, ACTA1, ACTB, ADA, ADAMTS13, ADCY10, ADCYAP1, ADCYAP1R1, ADH1B, ADH1C, ADH5, ADH7, ADIPOQ, ADM, ADPRS, ADRB1, ADRB2, ADRB3, AGER, AGT, AGTR1, AHR, AHSP, AIFM1, AKAP9, AKR1A1, AKR1B1, AKR1C1, AKR1C3, AKT1, AKT2, ALAD, ALB, ALDH1A1, ALDH2, ALDH3A1, ALDH3A2, ALDH3B1, ALDH9A1, ALKBH1, ALKBH2, ALOX12, ALOX15, ALOX5, AMBP, ANG, ANGPT1, ANGPT2, ANK2, ANXA2, ANXA5, AOC3, AOX1, APAF1, APEX1, APOA1, APOA2, APOB, APOE, APOH, APP, AR, ARG1, ARG2, ARNT, ARRB1, AS3MT, ASL, ASS1, ATF2, ATF3, ATF4, ATF6, ATF6B, ATG9B, ATM, ATOX1, ATP13A2, ATP1A3, ATP2A2, ATP5F1A, ATP5F1B, ATP5F1E, ATP5PO, ATR, ATXN2, ATXN2L, ATXN3, AVP, BACE1, BACH1, BACH2, BAD, BAG3, BAK1, BAX, BBC3, BCHE, BCKDHA, BCKDHB, BCL2, BCL2A1, BCL2L1, BCL2L11, BCS1L, BDKRB2, BDNF, BECN1, BID, BIRC5, BLVRB, BMI1, BMP2, BMP6, BNIP3, BRAF, BRCA1, BRCA2, BRF2, C1QBP, C2orf69, C9orf72, CACNA1A, CACNA1C, CALCA, CALM1, CALM2, CALM3, CALR, CAMK2A, CAMK2G, CANX, CAPN2, CAPRIN1, CARS2, CASP1, CASP2, CASP3, CASP4, CASP6, CASP7, CASP8, CASP9, CASQ2, CAT, CAV1, CAV3, CBS, CCK, CCL2, CCL3, CCL4, CCL5, CCN2, CCNA2, CCND1, CCS, CD36, CD40, CD40LG, CD44, CDC25C, CDC42, CDH5, CDK1, CDK2, CDK4, CDK5, CDK6, CDKN1A, CDKN1B, CDKN2A, CDKN3, CEBPB, CFLAR, CFTR, CHAT, CHCHD10, CHCHD4, CHEK1, CHEK2, CHGA, CHKA, CHUK, CIRBP, CKB, CKM, CKMT1B, CKMT2, CLEC4A, CLU, CNR1, COA8, COL2A1, COMT, COX10, COX4I1, COX5A, COX6A2, COX6B1, COX8A, COXFA4, CP, CPOX, CPT1A, CPT1B, CPT2, CRAT, CREB1, CREB3, CREB3L1, CREB3L2, CREBBP, CRH, CRHR1, CRHR2, CRLS1, CRP, CRYAA, CRYAB, CS, CSF1, CSNK2A1, CSNK2B, CTNNB1, CTSB, CTSD, CUL3, CXCL1, CXCL10, CXCL8, CXCR4, CYB5A, CYB5R3, CYBA, CYBB, CYC1, CYCS, CYGB, CYP11A1, CYP11B2, CYP17A1, CYP19A1, CYP1A1, CYP1A2, CYP1B1, CYP20A1, CYP24A1, CYP27A1, CYP2A6, CYP2B6, CYP2C19, CYP2C8, CYP2C9, CYP2D6, CYP2E1, CYP2J2, CYP3A4, CYP3A5, CYP3A7, CYP4A11, CYP4F2, CYP51A1, DAPK1, DAXX, DBH, DBT, DDAH1, DDAH2, DDIT3, DDX1, DDX3X, DECR1, DHCR24, DLD, DLG4, DLST, DMD, DNAH8, DNAJC3, DNM1L, DNM2, DNMT1, DRD1, DRD2, DSP, DSPP, DUSP1, DUSP19, DYNLL1, DYRK3, E2F1, EARS2, ECE1, ECHS1, EDN1, EDNRA, EDNRB, EEF1A1, EEF2, EGF, EGFR, EGR1, EHHADH, EIF2AK1, EIF2AK2, EIF2AK3, EIF2AK4, EIF2B5, EIF2S1, EIF4E, EIF4EBP1, EIF4G1, ELAC2, ELANE, ELAVL1, ELK1, ELN, EME2, ENC1, ENDOG, EP300, EPAS1, EPHA3, EPHX1, EPHX2, EPO, EPRS1, EPX, ERCC2, ERCC6, ERCC8, ERN1, ERO1A, ESR1, ESR2, ETFA, ETFB, ETFDH, EZH2, F2, F3, F5, F8, FAAH, FAM120A, FANCD2, FARS2, FAS, FASLG, FASN, FASTKD2, FBXL4, FDX2, FDXR, FGF1, FGF2, FGF7, FH, FKBP5, FLT1, FMO1, FMO2, FMO3, FMO4, FMO5, FMR1, FN1, FOS, FOSB, FOSL1, FOXO1, FOXO3, FOXO4, FTH1, FTL, FTO, FUS, FXN, FYN, G3BP1, G3BP2, G6PD, GAD1, GAD2, GADD45A, GAL, GAPDH, GAREM2, GATB, GATC, GBA1, GCDH, GCH1, GCK, GCLC, GCLM, GDF15, GDNF, GFAP, GFER, GFM1, GFM2, GGA2, GGT1, GH1, GHRL, GJA1, GLA, GLO1, GLRX, GLRX2, GLUD1, GLUL, GNAS, GPT, GPX1, GPX2, GPX3, GPX4, GPX5, GPX6, GPX7, GPX8, GRB2, GRIA1, GRIN1, GRIN2A, GRIN2B, GRN, GSK3B, GSR, GSS, GSTA1, GSTA2, GSTA4, GSTM1, GSTM2, GSTM3, GSTM4, GSTM5, GSTO1, GSTO2, GSTP1, GSTT1, GSTZ1, GTPBP3, GUCY1A1, GUCY1A2, GUCY1B1, H2AX, H2BC21, H6PD, HADH, HADHA, HADHB, HAO1, HBA1, HBA2, HBB, HBEGF, HBG2, HCRT, HDAC1, HDAC2, HDAC6, HDAC9, HERPUD1, HFE, HGF, HIF1A, HLA-B, HMGB1, HMGCL, HMGCR, HMOX1, HMOX2, HP, HPRT1, HPX, HRAS, HRH2, HSD17B10, HSD17B4, HSF1, HSP90AA1, HSP90AB1, HSP90B1, HSPA13, HSPA14, HSPA1A, HSPA1B, HSPA4, HSPA5, HSPA6, HSPA8, HSPA9, HSPB1, HSPD1, HSPG2, HTR1A, HTR2A, HTRA2, HTT, HYOU1, IAPP, ICAM1, IDH1, IDO1, IFNA1, IFNG, IGF1, IGF1R, IGF2BP1, IGFBP1, IKBKB, IKBKG, IL10, IL12B, IL13, IL17A, IL18, IL1A, IL1B, IL1R1, IL1RAPL2, IL1RN, IL2, IL3, IL4, IL6, INS, INSR, IREB2, IRF1, IRS1, ISCU, ITGAM, ITGB1, ITGB2, ITPR1, JAK2, JUN, JUNB, JUND, KCNE1, KCNE2, KCNH2, KCNJ11, KCNJ2, KCNJ5, KCNMA1, KCNQ1, KDR, KEAP1, KHSRP, KL, KLF2, KLF4, KNG1, KRAS, KRIT1, KRT5, LBR, LCAT, LCN2, LDHA, LDLR, LEP, LGALS3, LIPE, LMNA, LONP1, LOX, LPA, LPL, LPO, LRP1, LRRK2, LTA, LTF, LYN, LYRM4, MAF, MANF, MAOA, MAOB, MAP2K1, MAP2K2, MAP2K3, MAP2K4, MAP2K6, MAP2K7, MAP3K1, MAP3K20, MAP3K5, MAP3K7, MAPK1, MAPK10, MAPK11, MAPK12, MAPK13, MAPK14, MAPK3, MAPK7, MAPK8, MAPK8IP1, MAPK9, MAPKAP1, MAPKAPK2, MAPKAPK3, MAPKAPK5, MAPT, MB, MBL2, MBTPS2, MCL1, MDH2, MDM2, ME1, MECP2, MFN1, MFN2, MGST1, MGST2, MICA, MICAL1, MICB, MICOS13, MIEF2, MIF, MIPEP, MLYCD, MMP1, MMP13, MMP2, MMP3, MMP9, MMUT, MPO, MRPL12, MRPL3, MRPL39, MRPL44, MRPS14, MRPS16, MRPS2, MRPS22, MRPS23, MRPS25, MRPS28, MRPS34, MRPS7, MSR1, MSRA, MSRB1, MSRB2, MSRB3, MT-ATP6, MT-ATP8, MT-CO1, MT-CO2, MT-CO3, MT-CYB, MT-ND1, MT-ND2, MT-ND3, MT-ND4, MT-ND4L, MT-ND5, MT-ND6, MTFMT, MTHFR, MTO1, MTOR, MTR, MTRFR, MTRR, MUC1, MUC5AC, MUTYH, MYBPC3, MYC, MYCN, MYH7, NAGLU, NAMPT, NARS2, NAT2, NCF1, NCF2, NCF4, NDRG1, NDUFA1, NDUFA10, NDUFA11, NDUFA12, NDUFA2, NDUFA6, NDUFA8, NDUFA9, NDUFAB1, NDUFAF1, NDUFAF2, NDUFAF3, NDUFB10, NDUFB7, NDUFB8, NDUFB9, NDUFC2, NDUFS1, NDUFS2, NDUFS3, NDUFS4, NDUFS6, NDUFS7, NDUFS8, NDUFV1, NDUFV2, NDUFV3, NEIL1, NEIL2, NFE2L1, NFE2L2, NFKB1, NFKBIA, NFS1, NFU1, NGB, NGF, NLRP3, NOA1, NOD2, NOL3, NOS1, NOS1AP, NOS2, NOS3, NOSIP, NOSTRIN, NOTCH1, NOTCH3, NOX1, NOX4, NOX5, NPM1, NPPA, NPPB, NPY, NQO1, NR1H2, NR1I2, NR2C2, NR3C1, NR3C2, NR4A2, NRF1, NTHL1, NTRK2, NUBPL, NUDT1, ODC1, OGDH, OGFOD1, OGG1, OLR1, OMA1, OPA1, OPRM1, OSER1, OSGIN1, OSGIN2, OXA1L, OXR1, OXSR1, OXT, OXTR, P4HB, PABPC1, PAH, PAK1, PARG, PARK7, PARP1, PC, PCNA, PDE4A, PDE5A, PDHA1, PDIA2, PDIA3, PDK1, PDLIM4, PDYN, PECAM1, PEX5, PGD, PHYH, PIEZO1, PIK3CA, PIK3CB, PIK3CG, PIK3R1, PIN1, PINK1, PKM, PLA2G2A, PLA2G4A, PLA2G6, PLA2G7, PLAT, PLAU, PLCG1, PLCG2, PLG, PML, PNKD, PNKP, PNPT1, POLG, POLGARF, POLR1C, POLRMT, POMC, PON1, PON2, PON3, POR, POU2F1, PPARA, PPARD, PPARG, PPARGC1A, PPIA, PPIF, PPIG, PPOX, PPP1R12A, PPP1R15A, PPP1R15B, PPP3CA, PPP5C, PRDX1, PRDX2, PRDX3, PRDX4, PRDX5, PRDX6, PRKAA1, PRKAA2, PRKAB1, PRKACA, PRKCA, PRKCB, PRKCD, PRKCG, PRKCZ, PRKD1, PRKD2, PRKDC, PRKG1, PRKN, PRL, PRNP, PRORP, PSEN1, PSEN2, PSIP1, PSMA7, PSMC6, PTCD3, PTEN, PTGIS, PTGS1, PTGS2, PTK2, PTK2B, PTPA, PTPN1, PTPN11, PTPN3, PTPN6, PTS, PVALB, PXN, PYCR1, QRSL1, RAC1, RAC2, RAD50, RAD51, RAF1, RANBP2, RARA, RB1, RBX1, RCAN1, RELA, REN, RETN, RHOA, RNASE3, ROCK1, ROCK2, RORA, RPA1, RPS27A, RPS3, RPS6KA4, RPS6KA5, RPS6KB1, RPTOR, RUNX2, RXRA, RYR1, RYR2, S100A8, S100A9, S100B, S1PR1, SCARA3, SCARB1, SCD, SCN4B, SCN5A, SCO1, SCO2, SCP2, SDHA, SDHB, SDHC, SDHD, SELE, SELENOK, SELENON, SELENOP, SELL, SELP, SENP3, SERP1, SERPINA1, SERPINE1, SERPINF1, SESN1, SESN2, SETD2, SFPQ, SFXN4, SGCB, SGK1, SHC1, SIGMAR1, SIRT1, SIRT2, SIRT3, SIRT6, SLC17A5, SLC18A3, SLC1A1, SLC1A2, SLC1A3, SLC22A5, SLC25A20, SLC25A26, SLC25A27, SLC25A3, SLC25A4, SLC25A5, SLC2A1, SLC2A4, SLC6A3, SLC6A4, SLC7A1, SLC7A11, SLC8A1, SLPI, SMAD2, SMAD3, SMAD4, SMARCA4, SMPD1, SNCA, SNTA1, SOD1, SOD2, SOD3, SORD, SP1, SPP1, SQSTM1, SRC, SREBF1, SRXN1, SST, STAT1, STAT3, STIP1, STK11, STK24, STK25, STK39, STK4, STUB1, SUCLA2, SUOX, SURF1, SYK, SYNPO2, SYVN1, TAC1, TACR1, TAFAZZIN, TALDO1, TAMM41, TARDBP, TARS2, TEFM, TEK, TERT, TF, TFAM, TFRC, TG, TGFB1, TGFB2, TGM2, TH, THBD, THBS1, TIA1, TIAL1, TIMM22, TIMP1, TIPE1, TJP1, TLR2, TLR4, TLR9, TMEM161A, TNF, TNFRSF10B, TNFRSF1A, TNFRSF1B, TNFSF10, TNFSF11, TOP2A, TP53, TP53INP1, TP73, TPH1, TPM1, TPO, TRAF2, TRAF3, TRAF6, TRAP1, TRDN, TRIB3, TRIM21, TRIT1, TRMT10C, TRMT5, TRPA1, TRPM2, TRPV1, TRPV4, TSC2, TSFM, TSPO, TTN, TTR, TUBA1B, TUBB, TUBB3, TUFM, TUG1, TWF2, TXN, TXN2, TXNIP, TXNRD1, TXNRD2, TYR, UBB, UBC, UCHL1, UCN, UCN2, UCN3, UCP1, UCP2, UCP3, UGT1A1, UGT1A10, UGT1A6, UQCRB, UQCRFS1, UQCRQ, USP10, VARS1, VARS2, VASP, VCAM1, VCL, VCP, VDAC1, VDR, VEGFA, VHL, VIM, VIP, VKORC1L1, VNN1, VWF, WARS2, WRN, XBP1, XDH, XIAP, XRCC1, YARS2, YBX1, YWHAE, YWHAZ, YY1, ZC3H12A, ZFAND1, ZFP36

Column: 41598_2025_16534_MOESM2_ESM.xlsx-Supplementary_Table_5-Supplementary_Table_5_The_list_of_transcription_factors_that_regulate_the_hub_genes
Genes (24): BRCA1, CEBPB, CEBPD, E2F1, EP300, GATA3, HDAC4, HMGA1, HOXA9, IKBKB, IRF1, JUN, NFKB1, NR1I2, NR3C2, PARP1, POU2F1, PPARA, RELA, RUNX1, SMAD4, SP1, STAT1, STAT3

Column: 41598_2025_16534_MOESM2_ESM.xlsx-Supplementary_Table_5-Unnamed_2
Genes (6): CCL3, CXCL1, HP, LCN2, NFKBIA, VCAM1

Column: 41598_2025_16534_MOESM2_ESM.xlsx-Supplementary_Table_6-Unnamed_2
Genes (7): CCL3, CXCL1, HP, LCN2, NFKBIA, TNFRSF1A, VCAM1

Column: 41598_2025_16534_MOESM2_ESM.xlsx-Supplementary_Table_7-Supplementary_Table_7_The_predictive_drugs_for_hub_genes_via_DGIdb_database
Genes (6): CCL3, CXCL1, HP, NFKBIA, TNFRSF1A, VCAM1
